Paper: PMC10690455
Source: Rummagene, which extracts columns of genes from supplementary tables. Genes are given as human symbols even where the study used another organism, and not in the table's order.

Column: EMBJ-42-e113955-s017.xlsx-IVP_GRO-Motif; EMBJ-42-e113955-s017.xlsx-IVD_GRO-Motif; EMBJ-42-e113955-s017.xlsx-IVP_FGO-Motif; EMBJ-42-e113955-s017.xlsx-IVD_FGO-Motif; EMBJ-42-e113955-s017.xlsx-IVG_FGO-Motif
Caption: false discovery rate slightly below our cutoff (FDR ≤ 1%; Fig EV4G and Dataset **EV6**)  Dataset EV6  Click here for additional data file
Genes (559): ALX3 CEBPG RORA POU5F1B GATA6 MAF HOXA5 NFATC3 ETV4 PITX2 TFAP2A FOXA1 ZIC5 KLF9 DRGX TBX3 NKX6-2 OTX1 HNF1A MEOX2 EN1 NFIL3 TFDP1 BSX SRY HOXD10 PITX3 PAX6 PRDM1 MXI1 HES2 BHLHE22 HOXC11 FOS NR2C1 GCM2 MYOG ZBTB12 FOXA3 NKX2-5 EN2 TBX5 HES1 ZNF384 REL GSC2 PAX1 NFIC SOX18 KLF6 ZFP57 HOXA2 KLF2 POU2F1 CEBPA NEUROG2 HES7 GMEB2 SP1 NFIB KLF13 SMAD3 TFAP4 VSX2 MSGN1 SIX2 HOXD13 MITF NFYC MSC TBX6 FOXK1 KLF10 MEIS2 MSANTD3 PKNOX2 HOXB6 EVX1 HOXD8 MLX ETV1 HSF1 JDP2 SP3 ZNF24 ZNF148 OLIG3 IKZF1 MEF2D HOXA6 NFKB1 HSF4 KLF15 TFAP2E BATF3 ATF7 GSX2 DLX6 RORB SHOX E2F1 MAFA TCF7L2 MEIS1 INSM1 CUX2 POU5F1 HOXB13 VEZF1 SMAD5 ONECUT2 OSR2 FOXP2 BARX1 MTF1 XBP1 RBPJ TP63 BCL6 NR1D1 NR1I3 TBR1 PROX1 POU6F1 RFX2 GCM1 GRHL1 RARA IRF5 ELF1 HOXB8 TCF3 ELK3 POU2F2 PAX7 HES6 ELF4 ISX FOXF2 ZBTB33 RFX1 UNCX EOMES FOXP3 ZNF143 BHLHE23 NR3C2 FLI1 FOXO4 GBX1 NFIA THAP11 MNX1 ESX1 ZBTB18 STAT1 TCF7L1 KLF11 MYBL1 PHOX2A TFAP2C PBX2 ZNF410 FOXN3 STAT3 ZNF317 HOXC9 ZNF382 GRHL2 NFIX THAP1 ZNF135 ZBTB7B BARHL2 ELF2 EHF JUN VDR FOXD1 ETV6 NFYB TFCP2 LHX6 HEY2 NR3C1 TEF ZNF684 HOXB4 MSX2 MYF6 RFX4 CDX1 VAX1 MYF5 BCL6B GATA1 ETV5 FOXG1 CUX1 ETV2 NKX6-3 KLF14 FOXP1 HLF BACH2 ETS2 SPIC ZNF341 SOX14 CEBPB PITX1 EMX1 TP53 GLIS1 ZNF652 LMX1A PLAG1 NFAT5 EGR4 HOXC13 ISL2 TGIF2LY HINFP MEF2A OVOL2 MEF2C POU6F2 SRF NHLH1 ZNF263 ASCL1 GLI3 PBX1 KLF16 DMRTA2 DMRT3 IRF6 DUXA HOXD12 FOXO6 ELK1 TEAD2 NOTO FOXE1 ZBTB32 TFE3 CREB1 CREB3L4 HSF2 RFX5 TFEC NRF1 E2F2 NR1D2 HAND2 SNAI1 ZNF16 TBX1 HOXD11 TBX4 OVOL1 HNF1B OSR1 NFATC2 HOXA4 CDX2 PKNOX1 PAX3 FIGLA FEV IRF1 ESRRA NEUROG1 BARX2 NR2F2 VENTX GBX2 OLIG1 MYCN MNT LEF1 ESRRB ARNT2 ZBED1 HOXB5 SCRT1 NFKB2 GLI2 MEOX1 SIX1 ONECUT1 ESR2 DBP ESR1 ZIC4 ZFP42 MEF2B MYB ZNF528 NR4A2 FOXO3 IRF2 ZSCAN4 ELF5 NR2F1 SOX12 USF1 SOX8 IRF3 HOXA1 ZIC3 HOXA7 ZNF136 GATA3 SREBF2 HNF4G FOXI1 NKX2-8 MSX1 SNAI3 TBX18 ATF4 TGIF2 NEUROD2 GATA5 SOX9 ZKSCAN5 ERG IRF9 SOX21 LHX2 ATF2 RELA KLF4 ONECUT3 ZBTB26 RAX2 NKX2-3 POU4F2 POU3F4 MYBL2 TGIF2LX HESX1 NR6A1 PHOX2B NRL LBX2 NR1I2 TGIF1 YY2 TBP HOXD4 KLF5 VSX1 FOSL2 SCRT2 POU3F2 TBX21 OLIG2 RFX3 ETV3 ZNF449 GLIS3 TCFL5 TBXT PRDM4 NR1H4 PPARD ATF3 PLAGL2 PBX3 HEY1 HOXA9 ARGFX DLX5 TLX2 HOXD3 SP9 ZBTB6 PAX5 NKX6-1 NFATC1 MIXL1 MEIS3 POU3F3 RXRG ZKSCAN1 MLXIPL SP4 NFE2 NFYA NR4A1 LHX5 RELB E2F8 FOXL1 CEBPE ATOH7 EGR2 SPDEF DMRTC2 MAFF MZF1 BARHL1 TCF7 GATA4 CENPB HOXB2 HOXB9 ZNF460 EBF3 ZNF274 MYOD1 E2F7 ZNF140 TEAD3 RUNX1 ZNF282 HOXC4 RXRB THRB GABPA DPRX GSC ZIC1 CREB3 BATF CLOCK HES5 CREM RREB1 EGR1 PDX1 POU1F1 POU3F1 OTX2 POU4F3 KLF17 SP2 IRF8 TBX19 SOX15 MAX REST CTCFL MGA JUND PAX4 RUNX2 HIC2 TBX20 BHLHE40 ZSCAN29 IRF4 SOX4 DUX4 FOSL1 BHLHE41 NFE2L1 NKX2-2 FOXB1 ELF3 TFEB GSX1 RHOXF1 TBX15 SPIB IRF7 MAFG PRRX2 ZNF354C GLIS2 MYC ZNF682 HOXB3 MAZ FOXC2 CDX4 NHLH2 NEUROD1 FOXK2 HIF1A CTCF EVX2 KLF3 HNF4A TCF4 MAFK SOX10 E2F3 FERD3L PPARG GATA2 SREBF1 JUNB ZBTB14 LHX1 SNAI2 NR2C2 ZNF75D LMX1B EBF1 HOXA10 TBX2 FOXD2 PROP1 ZEB1 PAX9 USF2 TWIST1 HOXC10 FOXC1 POU4F1 VAX2 E2F6 TFAP2B PRRX1 ATF6 NR5A1 NFATC4 EGR3 HOXC8 ETS1 HMBOX1 RAX TP73 ZNF740 ELK4 ZBTB7C TEAD4 SPI1 BACH1 SOHLH2 TEAD1 RUNX3 SOX2 SOX13 RORC HOXA13 RFX7 HOXB7 SP8 GFI1 HOXC12 HLTF YY1 ZBTB7A CREB3L1 FOXA2 ERF POU2F3 HOXD9 FOXH1 LIN54 LBX1 LHX9 CEBPD EMX2 E2F4
